Paper: PMC5648518
Gene lists read by software from the paper's tables and supplementary files (Rummagene). Names were converted to human gene symbols, whatever the organism studied; row order is not kept.

Column: acp-13-232.nxml--Female_Participants
Caption: probabilities for states which makes the comparison study independent of the initial state distribution. **Table 4**  Percentage Correct of the Estimated SexF1F2F3F4F5F6F7F8F9F10F11F12F13F14F15F16F17F18Average
Genes (11): ATP5PF, F10, F11, F12, F2, F3, F5, F7, F8, F9, MAMLD1
